Paper: PMC10483665
Source: Rummagene, which extracts columns of genes from supplementary tables. Genes are given as human symbols even where the study used another organism, and not in the table's order.

Column: pnas.2303859120.sd01.xlsx-Non-pooled_sgRNAs-target_gene
Genes (24): FOXO1, NFYA, NFYC, PCNA, NFYB, RAC1, IDH2, KAT5, KDM1A, CDK1, TAF1, PRMT5, MYC, JUN, DNMT1, EP300, FGFR4, MYOD1, PAX3, RPA3, KAT2A, KAT8, EHMT2, CHD4

Column: pnas.2303859120.sd01.xlsx-Test_library-target_gene
Genes (13): MYC, VPS72, PAX7, NCOR1, PAX3, MYOD1, HDAC3, FOXO1, ZNF77, PRDM2, JUN, PCNA, CDK1

Column: pnas.2303859120.sd01.xlsx-Myodifferentiation_sublibraries-target_gene
Genes (958): MSX2, HES4, SUDS3, TTLL6, TAF1D, PCNA, OLIG3, MAPK15, GP6, BRD4, SPIC, SNAI2, PRP4K, INTS8, ZNF516, PAK4, RUNX2, PTGIS, THAP11, SLCO4A1, SSTR5, PRDM9, MYEOV, BRD8, GTF2F1, ZNF668, STK25, BCL11A, PPM1G, LHX5, MYB, PDGFD, GLI2, NEK1, KAT7, PRKCZ, MAX, MED8, TERB1, PREX2, HMGB3, CEBPZ, IMPG2, CDK11A, KLF17, FOXF1, TAF1B, NFKB2, IKZF4, PLK1, KMT5A, GADL1, PDGFRB, FOXD3, CARM1, GATA5, PKMYT1, POU4F1, RIOK2, RFX1, GLI1, C8orf34, CDK12, IRF3, SREBF1, IL24, SMYD5, ATM, TADA1, LMTK1, UCHL5, FOXO6, HCFC1, PDE9A, EPC1, GTF3A, MED12, CDK18, MYC, NRBP2, SMARCE1, MNAT1, SPOCK3, HOXD1, BCOR, ALOX15, PDPK1, ZNF143, POLR2E, CCER2, NKX2-1, HINFP, MIXL1, FOXG1, KDM5A, ZNF285, DUXA, ZEB2, PITX3, ZFP1, FOXL2, ZNF79, LHX1, PDK3, MEAF6, ZNF536, TADA2B, SUPT5H, GSC2, ZEB1, GON4L, MZF1, ALK, KMT2B, SRCAP, HMGB1, CDK13, MED6, CCM2L, MBTD1, NAT10, EXTL1, ELMOD1, MAP3K6, MET, NASP, ERCC3, CHAF1B, SP1, POLR2G, SEZ6, KLF15, POU4F3, PAX1, ZNF823, C1QTNF2, RUVBL1, KLF1, SRF, FOXD4L5, DNMT1, TP53, ATRX, HMX1, GTF2A1, PIPOX, NFE2L1, CDC25A, CEBPD, SUB1, HOXD4, MED24, OXSR1, FOXD2, ACTR5, BUB1B, PTPN6, SIRT4, SACM1L, NEK2, TAF12, INSM1, POLR3D, NANOG, SP9, NUCLEOLIN, WBP2, TBC1D8, ID3, DNM3, ALDH1A3, MYO1E, SUPT16H, YY1, STK11, ZNF619, FCRLA, TRPM7, EPOP, VEGFB, SYCE1, ERBB4, MED15, CBX1, VAV3, HMGA2, POLR2I, ZNF276, ZFAT, CDH4, MED25, SCUBE1, THAP12, ZBTB2, NCAPD3, GTF3C5, RASSF5, PHKG2, ZFP36L1, ARFGEF3, ACTR6, GTF2H2, FLT4, CCDC154, MAPK3, LUZP2, STX11, CTNNB1, CDK8, POLR2F, TLK2, MTF1, RSKR, DPYSL3, MYRF, ESCO2, MKNK1, MYCN, DBX1, CSF3, DYRK2, C1QTNF1, CDK11B, ELP3, SMARCD1, RPA3, NELFB, GTF3C3, IRS1, ZNF687, RNF40, ZKSCAN1, SMARCA4, LIMK1, RBBP7, CSDE1, SET, MED22, TSC22D4, BPTF, NSL1, BHLHE41, FOSL1, ZZZ3, PHOSPHO1, ZBTB11, TRIM28, ZBTB35, FGFR1, MED1, ZNF407, NPM3, SNAPC4, DRAP1, HOXB1, SMC3, HDGFL2, PNKP, HTATIP2, CEBPG, FGFR2, RTF2, RPL9, TACR3, ING3, MED21, MED14, MIS18BP1, PDGFRA, POLR1E, GTF3C1, PTPRT, SMG1, MED12L, ZNF416, NRBP1, MAF, PDX1, TIGD3, GMFG, GRIK2, TSPAN8, INTS3, NGFR, EHMT2, RORA, MAP4K1, MAP3K4, MYOD1, SSRP1, THEMIS2, SLC2A9, FOXM1, PDGFC, TFDP1, ZBTB7A, EHMT1, ZNF593, SMAD9, ERCC2, TTK, SIRT7, POLR3B, ATF5, AXL, CDX2, ZNF579, HTATSF1, SLC37A2, PLPP3, PRMT1, TTF2, PRDM12, MAP3K12, ZFP36, ATP2A3, LBX2, MARK2, PTPN11, PROX1, RUVBL2, HOXB3, PLAGL2, HEYL, ZNF503, INO80, EAF1, BBX, YBX1, PLA2G5, ZNF784, DLX4, PPP2CA, TSSK3, ERBB3, CTBS, CCNH, SUPT4H1, BMPR2, CERS4, LRRC4, ZNF18, NOS1, TBP, INPPL1, ZFP69, PTPN18, NR1D2, CDK1, NT5M, MAPK7, ZNF808, DPM1, LIN54, MED9, RYR3, TAF6, SMARCAL1, DUSP11, NFYC, GMEB1, POLE3, PYGM, FIG4, RAX2, ALPI, CDC25B, FGFR3, TFAM, SF3B1, ACTL6A, CREBBP, SPSB4, BRINP1, FGR, MXI1, ZNF562, SLC7A3, PPP1CA, PAXIP1, ZNF213, MLXIPL, CDC73, MRGBP, ZBTB17, HNF4A, ZNF319, YES1, WSCD1, FOXC1, ZNF497, MAP2K2, CAMK2D, LRRC10B, THAP10, SUPT6H, SPOCK1, E4F1, SMC1A, ASF1A, SFRP4, ZNF821, RTF1, NFYA, PATZ1, EMX2, SH3TC1, INTS4, GBX1, PPM1J, TCF21, NCOA4, MAPKAPK2, MAPK14, PAX3, PIM1, IGF1R, NCAPG, STAG1, NHLH2, ZNF232, MED18, GTF2H1, HES6, NPAS2, MNT, RPAP3, HMGA1, ERBB2, HNF1A, MCHR1, SOX15, LRRK1, DPRX, AKT2, DUSP29, NELFCD, EGFR, MAPK6, VGLL2, LGR5, NRF1, PAK1, CCDC3, STK36, MTOR, HOXB7, SOX9, POLR2B, FOXK1, ZNF236, PPP1R16B, SETD1A, SSU72, SUPT3H, SMC4, POLR3C, GTF2B, TIMM50, PRKCA, HDAC8, PTPN4, MSL2, TAF6L, SIX5, TESK2, CHD8, VEGFA, ACTR8, NCCRP1, ID4, ZNF408, KMT2D, MUSTN1, NRTN, CDK10, SALL2, INTS11, CHD7, STATH, MYOG, SAP130, PTPRCAP, INTS12, SETD2, DEAF1, GTF3C2, PKN2, HJURP, PCDH17, DNAJC2, KDM2A, ZNF169, HDAC4, RARG, FOXO1, CARD10, DOLPP1, CDK4, CDK9, MTMR2, EVX1, FUT3, ZFP91, SUPT7L, ARNT, ATF4, ZNF574, PRMT5, RBBP4, TAF3, CRX, NCAPH2, CUX2, INTS1, PINK1, CDIP1, CENPB, PKP1, DAXX, TERF1, SYTL5, SCN4A, ZNF98, POU2F2, GCNT1, CIT, ZFX, INTS2, MED30, CACNA2D3, HOXC10, RNF150, INTS13, INTS6, POLR1B, MED7, HIPK1, SETD1B, MCM3AP, PRTG, HOXA7, MED27, FOXD4, PPP3CA, GAK, PDP2, PGF, MYBBP1A, VEGFC, CHST8, ZNF691, GDF10, TRPM6, MIDEAS, CDC7, NIPBL, CSK, FCGR2A, MLKL, TAF8, POLR3H, CORO1A, KIAA1614, ZNF532, FOSL2, TTF1, POLR3F, HOXC11, POU2F1, CXXC1, PRDM6, POLR2H, PTPMT1, EPHA2, TEAD1, PITPNM3, UBTF, CDK15, ITIH5, TAF4, SKIC8, DMAP1, POU5F1, SMAD4, C7, FGF8, MYLK2, INO80B, POLR3A, MSL3, CHST9, RNGTT, TAF2, HDAC3, SNAI3, ZNF121, NFRKB, MCRS1, SOX18, RASL10A, SMARCC1, ZFPM2, MASTL, MED23, PCGF1, TCF15, TIE1, ZSCAN20, EP400, ZFP69B, CAMK2A, APOBEC3B, CSNK1A1, ZMYND8, NPAS1, FOXS1, CDKN2A, WEE1, VPS72, SETDB1, JAK2, RARA, RPS6KA1, MED11, POLR1C, PLK4, ZNF624, DR1, ADRA2C, CTR9, PRKACG, TAF1, EYA1, GRK6, ZNF804A, ZNF207, JMJD6, DOT1L, CIC, RAD21, CHAF1A, LFNG, GATA2, MED17, CDK6, TOX4, TAF7, BSX, FGFR4, CCNC, STK35, MEF2B, ETV2, KANSL3, ARID1A, GTF2A2, HIRA, AURKB, BMP2, ZNF707, MED29, N4BP3, STAG2, SALL3, WDR5, GABPA, KHDRBS3, CDK7, GTF2F2, ZNF2, NFYB, NCAPG2, MED31, POLR2D, RPS6KB1, VSX2, DMRTA2, PAX8, ADCYAP1, INSYN2A, MAP3K11, RCOR1, ZXDA, TP73, CDC14A, PTF1A, HOXC12, SMARCB1, PPP6C, RAD54L, SNED1, DRGX, MED26, ARRB1, INTS14, SCRT1, RIOK1, ID2, ATF1, TAF1A, RUNX1, ZSCAN25, PBRM1, SLC35D3, RARB, ARID2, TAF5, NRG1, VMO1, KANSL1, PPP4C, INS-IGF2, TLX2, HS3ST3B1, HOXC9, FLT1, TMX4, TEAD4, MAP2K1, PDGFB, CTDSP2, BRD2, FOXE3, TMCO4, DOCK5, NFAT5, TRRAP, VAX2, YEATS2, PHF10, ATR, GTF2H3, DDX21, PPM1H, VEGFD, HIC2, ZNF507, WNK1, NFASC, WNK4, NKAIN1, SP6, ATP1A3, GCM1, KDM8, AURKA, KAT8, GTF2E2, CDC5L, SPI1, PPARGC1B, KANK4, FOXB2, HSF4, MEN1, NCOA1, NCAPH, TBX18, BRD1, CDYL, NKX6-1, POLR2K, ZNF512B, TLE3, E2F2, ZBTB1, ZNF10, VIPR2, G6PC1, TGFBR2, CBFB, CEBPB, GTF3C6, IL1RAPL2, WDR82, XRN1, SIN3A, LEO1, ZNF837, BAZ1B, ZNF311, ZNF286A, FAM81A, ASH1L, RLIM, FAM107A, ZNF589, MTMR8, GLI4, TOX3, E2F6, KLF14, MKRN1, MED20, MED10, TAF13, PIK3R4, MEOX1, TFAP2A, DDIT3, SIX2, GTF3C4, FOXD4L1, GTF2H4, POLR3E, FOXJ2, PTPN22, JUN, KDM1A, POLR2C, ZNF217, C1QTNF3, PIM3, KMT2A, OLFM1, EP300, MTA2, ZNF202, TLX1, ZNF875, YEATS4, HIC1, ZNF697, HDAC2, MTMR7, ASF1B, NR2C2, POLR1A, LMX1A, TAF5L, ILK, CDC42BPG, PTPRR, GABRG3, SHISA6, PTK2, SUPT20H, MYH13, EN1, ARX, AAK1, ANK1, GBX2, HASPIN, ZNF335, PRKDC, ZPR1, LHX4, PTPN5, TFCP2L1, TCF7L1, HGF, ELF5, MAP2K3, TRERF1, PTPN23, DMRTA1, NELFE, PRDM8, BRPF1, POLR3K, NEUROD2, ATF6B, EED, GTF2E1, REST, VRK1, SETD5, TFEB, BUB1, ACKR3, CSNK2A2, ATXN7L3, TERF2, GSK3B, SPTSSA, PITX1, SCARA5, CA11, ZNF805, ACVR1, TADA2A, FOXN4, PDGFA, CHD4, CHD1, CEACAM1, PPP1CB, SMC2, MMP3, PTP4A3, FOXD1, CRAMP1, FOXD4L6, SP3, ZFPM1, CDKN1A, SMAD3, ASS1, SS18L2, DPF2, SMARCA5, MYBL2, GUCY2D, NAALADL2, YBX2, SAP18, CHEK1, SBK1, OGT, NCAPD2, CDK2, SAP30, INTS5, MED4, MED28, ABL1, TAF10, NFE2L2, BCL6B, PAF1, CDK3, DMRT2, GUCY2F, ZNF174, GATAD2A, PHF12, SOX8, KDR, GRHL3, JAK1, THAP1, INTS9, CTCF, HSF1, E2F4, SGF29, ZNF322, CTDP1, CPA5, MSL1, ZIC4, NFE2, ESR1, MBD3, TADA3, JUNB, MED19, KANSL2, TSC22D2, ZBTB20, KAT5, HOXC13, BHLHE22, TBL1XR1, TLL2, ZNF778

Column: pnas.2303859120.sd02.xlsx-Myodiff_screening_data-gene
Genes (956): TGFBR2, DDX21, SETD1A, NAALADL2, PHF10, NGFR, GLI4, ZFP69, RYR3, RPAP3, KHDRBS3, ZEB1, GTF3C4, DPM1, TAF4, SPTSSA, NRTN, ZNF503, NRG1, CSK, PPP2CA, PLPP3, FOSL2, MED7, ALOX15, CEACAM1, ARRB1, PPP4C, ZNF536, GP6, SUPT3H, UBTF, SH3TC1, PRKCZ, ZNF217, GAK, HOXD4, CTNNB1, SIN3A, HOXC11, LMTK1, SMARCC1, SMARCAL1, MTMR2, PHKG2, SPIC, NFAT5, WNK1, SNAPC4, RLIM, DOCK5, SUPT7L, PAK4, PDGFC, MAP3K12, ZNF516, ZKSCAN1, STK35, PTK2, KLF17, CCER2, FGFR1, POLR1E, GTF2F1, ZNF805, NRBP2, MTMR8, POLR2K, NSL1, PKN2, DAXX, MYBBP1A, SP9, ZNF707, PDP2, FGFR4, SET, FOXE3, SPOCK3, CXXC1, ASF1A, ZZZ3, ZNF79, FOXB2, STK36, ERCC3, INTS12, RUVBL2, NEK2, CDK10, ZBTB7A, MAP3K4, MED12L, TRPM7, LBX2, NFE2, GSC2, SOX9, RARG, NFE2L1, ZNF778, TIE1, MAPK7, PRDM6, ING3, EN1, YEATS4, PTPN11, TADA2A, HSF4, CHST8, TBX18, RARA, GATA2, DUSP11, POU4F1, MED21, HMX1, BCOR, PTPMT1, GTF2H1, PAXIP1, TLX2, ZBTB1, DMAP1, SUPT20H, YBX2, WDR82, NCAPH2, GTF2H4, SLC37A2, POLR2B, JAK1, MYCN, SPSB4, TTF2, EED, HOXA7, POLR2C, ZFP1, FIG4, MSX2, SEZ6, SOX18, NCAPH, ZNF507, MAP4K1, CDC25B, ZEB2, ELMOD1, ITIH5, JAK2, ZNF574, SP6, SCUBE1, ATF1, EP400, MED9, ZFPM2, TFDP1, MED12, C1QTNF2, ZNF497, ZNF562, OXSR1, CDC7, RAD54L, LEO1, BMPR2, GRIK2, PRKDC, HTATIP2, TTK, ZNF311, PPM1G, VIPR2, INTS2, CDK8, MKRN1, INPPL1, RTF1, MAPKAPK2, PPP1CB, MAP3K11, ZNF286A, PTPN4, CHEK1, CARM1, NELFB, POLR2I, ZBTB17, CACNA2D3, EAF1, HIRA, DOT1L, ZNF143, EYA1, THAP1, BHLHE22, STK25, CDC14A, SPI1, APOBEC3B, BRD2, TRIM28, ZNF408, PCNA, CPA5, PTPN5, SALL2, MED27, MSL2, ZNF837, POLR3A, XRN1, VEGFB, SP3, TBL1XR1, INTS8, PPP6C, SIRT4, LHX4, NPAS1, PDGFB, CEBPB, CDC42BPG, ZNF823, CHD8, PCGF1, LUZP2, C8orf34, HNF4A, CAMK2A, MYBL2, SHISA6, CDK7, TLX1, ZNF784, MBTD1, MYRF, CDK3, SMC1A, THAP11, TAF13, PRMT5, TTLL6, FOXS1, CTR9, RASSF5, GATA5, THEMIS2, LMX1A, PNKP, PROX1, SSU72, TAF8, NT5M, MIDEAS, CSF3, MZF1, ZNF687, OGT, ARX, HDAC8, ZBTB20, INS-IGF2, TMCO4, INO80, INSYN2A, DMRT2, VRK1, NCOA1, ACVR1, SAP18, TAF5, TADA2B, KDR, ALPI, MED31, PRKCA, PDGFRB, DPYSL3, ZNF2, TEAD4, ZFAT, MED23, LRRC10B, TAF1B, ERBB3, ZMYND8, NRBP1, TIMM50, AAK1, IRF3, POU5F1, LHX5, ESR1, E2F2, ESCO2, CDK2, MSL3, FOXL2, HDAC2, SPOCK1, TCF7L1, GTF2A2, SLCO4A1, LHX1, GTF2H3, PBRM1, CTBS, POLR3B, EHMT2, POLR2G, TFAM, SMARCA5, RPS6KB1, KANSL3, RFX1, GTF2E2, ZNF624, CDIP1, MYH13, CDK4, PTPN22, AKT2, CCNC, PDK3, PRMT1, GTF3A, MTF1, UCHL5, ZNF98, CRAMP1, PAX1, REST, FLT4, ARFGEF3, CDK15, NRF1, VEGFA, BUB1, DDIT3, RARB, ZBTB2, MET, CCNH, MIS18BP1, NFYA, EPC1, CHST9, TBP, FOXF1, FGF8, POLR2H, GMEB1, ZNF10, MLXIPL, MCHR1, KLF15, PRKACG, ZFP69B, ELF5, ZNF668, FGFR2, ZNF335, FOXK1, VAV3, SYCE1, DRAP1, TSC22D2, GTF2B, C1QTNF1, CTDSP2, PTGIS, TERF2, SUDS3, INO80B, ETV2, GTF2H2, CDC25A, ASH1L, CDKN2A, NCAPG2, TFAP2A, KANSL2, SLC35D3, GATAD2A, SUPT4H1, HMGA2, POU4F3, TTF1, INTS4, BSX, SUPT5H, THAP12, OLIG3, SRCAP, KLF14, PDPK1, MAP2K2, NHLH2, PLAGL2, HES4, KANSL1, PPM1J, TAF1D, ZNF821, JMJD6, MEN1, TAF6L, DNAJC2, CARD10, SMC4, HOXC12, NKAIN1, FGFR3, SMAD4, CDX2, PDE9A, PTF1A, ZPR1, GTF2F2, CBFB, CDK11A, SACM1L, CDK11B, MNT, TAF12, TSSK3, DMRTA2, PCDH17, POLR3D, RASL10A, POLR1A, ZNF213, HOXC10, PPP1R16B, TBC1D8, PRDM12, CDK1, FCRLA, ASS1, TIGD3, PREX2, ZNF322, GCM1, SP1, CERS4, MED18, TESK2, DEAF1, ZNF174, POLR1B, SMARCA4, CDC73, TAF1A, ZNF285, TADA3, INSM1, RBBP4, HNF1A, GBX2, POLR3F, ADRA2C, MED19, PPP3CA, JUN, FOXG1, IKZF4, CHAF1A, POU2F2, NIPBL, SMARCE1, BHLHE41, HGF, SETD2, PRDM9, FOSL1, RPA3, CSNK2A2, KANK4, SUPT16H, CHD7, BRINP1, PGF, ZBTB11, PPP1CA, ARNT, HIC2, SCARA5, PTP4A3, ID4, LRRK1, ERBB4, MEAF6, NCAPD3, CDYL, SIX2, TERF1, ZFP36, SAP30, HOXC13, EMX2, CIT, CBX1, CUX2, RAX2, TAF5L, ILK, GTF3C5, PAF1, SAP130, TERB1, AXL, NPM3, MAPK14, TP73, MED14, PLK1, ABL1, HOXB3, SF3B1, ZNF579, CTCF, CSNK1A1, SMARCD1, ZNF207, MTA2, SBK1, POLR2D, CEBPD, NCAPG, SFRP4, PTPN18, BCL6B, ATP1A3, HS3ST3B1, RCOR1, TSPAN8, GTF3C3, FOXN4, GDF10, TFCP2L1, MYO1E, SGF29, TOX3, MED15, DBX1, FOXC1, SSTR5, TAF10, MED10, ZBTB35, TAF6, ATF6B, HOXC9, MED1, GLI2, PTPN23, ZNF619, INTS1, DMRTA1, KDM5A, MED4, ZNF276, STATH, ZFX, ZNF236, SALL3, NFE2L2, ZNF169, RUNX2, SLC7A3, KAT7, KDM2A, GRK6, BRPF1, NEK1, BMP2, HOXB1, SETD1B, MSL1, SMG1, G6PC1, CA11, MARK2, BRD8, ZSCAN20, POLE3, CCDC3, TRRAP, KIAA1614, KAT5, DUXA, EP300, FOXD1, ATRX, CDC5L, WEE1, OLFM1, NCOA4, NOS1, EPHA2, ZNF589, MED28, DR1, CTDP1, INTS13, FOXJ2, GABRG3, POLR2F, NKX6-1, BUB1B, HIC1, RAD21, DYRK2, ALK, CEBPG, ACKR3, POLR3E, EHMT1, WBP2, POLR1C, HOXB7, EVX1, POLR3H, BRD4, PKP1, ZNF121, CDK18, TCF21, MXI1, TCF15, SOX8, MAPK15, YES1, ZFP91, HDAC4, HMGB3, MAP2K3, RTF2, POU2F1, MAF, PDGFA, FUT3, GADL1, ZIC4, TSC22D4, CCM2L, NCAPD2, DLX4, PIM1, FOXM1, ACTR6, MYLK2, FOXD3, HASPIN, LGR5, MED22, YBX1, PDX1, INTS11, FLT1, ID3, FAM81A, ERCC2, PDGFRA, GTF3C2, JUNB, PATZ1, SMYD5, ZSCAN25, FAM107A, GBX1, RPL9, CDK6, PLA2G5, YEATS2, ADCYAP1, HDAC3, PITX3, RSKR, ZNF532, VMO1, STK11, LFNG, BCL11A, INTS14, PAK1, LIN54, VEGFC, AURKA, TADA1, IRS1, ZNF804A, GMFG, GCNT1, TRERF1, MTOR, TAF7, GTF3C1, FCGR2A, SS18L2, RUNX1, HTATSF1, FOXD4, NFASC, HOXD1, INTS3, VGLL2, ACTR5, ID2, ACTR8, SMARCB1, ZNF512B, CIC, PTPRR, MED17, SETDB1, FOXD2, E2F4, TAF1, SMAD9, ZNF416, POLR3C, GTF3C6, MCRS1, BBX, FOXD4L5, ASF1B, STAG2, ANK1, PIM3, ZFPM1, NELFCD, NANOG, CDK12, KMT2A, CHD4, HEYL, SUB1, ZNF593, NFKB2, ERBB2, MMP3, TEAD1, CHAF1B, SIRT7, GUCY2F, GLI1, NUCLEOLIN, PAX8, POLR3K, NAT10, SCRT1, ZNF691, INTS5, RUVBL1, ATF4, PRDM8, WSCD1, ZFP36L1, HINFP, TMX4, DPRX, TFEB, RNGTT, PRP4K, MED8, ACTL6A, SKIC8, NR2C2, MED24, ATM, BAZ1B, WNK4, PITX1, EGFR, STX11, CREBBP, VPS72, RIOK1, GSK3B, LIMK1, ARID1A, FOXD4L1, KMT5A, MED29, ATF5, ZNF319, THAP10, RNF150, RORA, C7, PHF12, PPM1H, FOXD4L6, N4BP3, ATXN7L3, HSF1, IGF1R, CRX, DPF2, ARID2, ZNF232, PTPRT, NFRKB, SRF, PLK4, MAX, IL24, PHOSPHO1, ZNF808, DRGX, PIK3R4, CHD1, MNAT1, MAP3K6, NEUROD2, NCCRP1, EPOP, IMPG2, HDGFL2, SIX5, CDK9, MYC, MED30, POLR2E, GABPA, MCM3AP, ELP3, VAX2, SNED1, NKX2-1, ZNF875, PDGFD, DNM3, MBD3, PKMYT1, SMAD3, IL1RAPL2, NPAS2, LRRC4, MAPK3, KDM1A, GON4L, MEOX1, HJURP, SMC2, GTF2E1, NFYB, SCN4A, SSRP1, SETD5, ATP2A3, SNAI2, CENPB, MYEOV, CAMK2D, GTF2A1, AURKB, RPS6KA1, MED6, KDM8, TLK2, NFYC, ATR, RNF40, RIOK2, RBBP7, PYGM, HMGB1, MLKL, MKNK1, ZXDA, DOLPP1, KLF1, SUPT6H, INTS6, ALDH1A3, MRGBP, MED25, TACR3, CORO1A, GUCY2D, PTPRCAP, NR1D2, YY1, E4F1, PIPOX, E2F6, FOXO6, C1QTNF3, SLC2A9, SREBF1, MAP2K1, MASTL, NASP, CSDE1, HIPK1, VEGFD, MYOD1, SNAI3, ZNF18, HCFC1, MED20, FGR, NELFE, KAT8, ZNF697, HMGA1, MIXL1, MYOG, BPTF, PITPNM3, MUSTN1, ZNF407, MAPK6, KMT2D, HES6, TAF3, WDR5, TLE3, DNMT1, SYTL5, KMT2B, GRHL3, MED11, MTMR7, CDH4, CCDC154, ZNF202, PINK1, SMC3, DUSP29, VSX2, EXTL1, PPARGC1B, MYB, SOX15, CEBPZ, TP53, INTS9, MEF2B, PTPN6, BRD1, TRPM6, TLL2, MED26, CDK13, PRTG, CDKN1A, STAG1, TAF2, TOX4

Column: pnas.2303859120.sd05.xlsx-P3F_HiChIP_genes_noNFY-Gene
Genes (459): PTRHD1, WARS2, NAPG, SLC35G2, RCN1, RSBN1, MANBAL, BACC1, POU4F1, NELL1, TXNDC17, EYA4, NCAM1, ARV1, CLCN5, ERP44, HSPD1, CDYL, PSMD5, PTPRG, ZEB2, IL21R, EAPP, HMGA1, GADD45G, TCHP, IFT81, NUB1, DCLRE1B, ZNF75D, CABLES1, DHX30, ZFP36L1, CWC22, SGPL1, RAPH1, ATRN, MMP14, RASA1, C1orf216, NHEJ1, VGLL2, POLR3E, RNASEK, DNAJC16, PSMA4, DNAJC25, KATNAL1, VAMP5, MN1, DENND6A, RNF11, SMIM19, TELO2, COL4A2, KICS2, PITPNM3, TIPIN, RUNX2, IRS1, NSL1, SRP14, QNG1, MYC, AKIRIN2, DYRK2, ZNF521, CHIC2, PDE4DIP, THBS1, DR1, POR, CEP43, EPDR1, EZR, BLCAP, BZW1, BRAT1, ZNF22, VPS11, ERI1, SLC38A1, FBXL7, ATF3, FAM81A, DEAF1, MYO9B, IL4R, RAD51AP1, MYL12A, GBE1, RIOK3, KREMEN1, MAP3K2, LARP6, NKAIN1, NPM3, ANKRD13A, NT5C2, FGF7, SYNE3, IGF2, RBMS1, MCAM, SMC6, FAM89A, BAX, ECH1, ARRB1, MRPL17, PIPOX, TNPO1, IRF2BP2, MTIF3, UBL3, SDC2, MOSPD1, DARS1, FUBP3, IFNAR1, SPATS2L, ZEB1, TCF7L2, ZNF160, LDLRAD3, ATP5PF, EYA1, PINK1, NCOA1, EXTL3, DPAGT1, ACBD6, TFIP11, CDC42EP3, G6PC3, SMCHD1, PARD3, TRUB1, TAF11, MAP1A, NCOR2, MND1, ILK, MB21D2, SMYD2, TMEM120B, SIX4, NME7, ENTPD4, CASQ2, SLC38A6, SLC38A10, ADRA2C, COMMD9, MYCN, STXBP6, DTWD1, LAMC1, COPA, CHD7, QTMAN, POLE3, R3HDM2, SPTSSA, CPSF7, RETREG2, TRO, CDC7, NRG1, ZNF644, DUSP12, DSEL, REEP3, TSC22D2, PARM1, OBI1, DPP8, MEX3B, RBPJ, FIRRM, MEGF10, MRPL52, JOSD2, TLNRD1, LRRC10B, NUP85, NCS1, NLGN1, STX16, ECPAS, TNNT2, MNAT1, NAA30, BCOR, YIPF5, ZNF593, SCARA5, MEST, RAPGEF1, TCF12, NCKAP1, REPIN1, COX7C, PGF, SH3BGRL3, SEMA6A, VAV3, ZNF804A, SLMAP, BCAS2, AMIGO1, CCND2, UQCC4, UBC, AUNIP, RAB22A, MET, SAMD4A, ZFYVE16, TMEM51, NR3C1, MYL12B, SLC25A39, RNF111, IFNAR2, UBE2E2, GREM1, RXYLT1, CORO7, PRMT3, GAS1, BMERB1, NRN1, BMP4, CAB39, PLCE1, ACTG1, BMPR2, MED18, LYRM4, RASSF4, RRP15, DCAF17, JAKMIP2, ARID5B, GPX8, FOXF1, PRKAA1, LRRFIP2, TRNT1, HSPG2, GRIP1, BMI1, ACOX3, MRPL39, UBE2G2, PKP4, PTS, PBK, EXOC5, NBPF8, CREBBP, LSM12, MAP4K4, PPP3R1, MAP3K7, PSMB2, AOPEP, TTI1, TMCO4, MOB2, NBPF1, SIKE1, SOX8, SVIL, TOM1L1, RFC5, IREB2, ODC1, PPP2R3A, SULF1, SULF2, MESD, CREBZF, MYOD1, ECI2, GSPT1, S1PR1, TRIP12, DNTTIP2, GOLM1, ACVR1, SDC3, SLC38A9, PAM16, DDX1, AHCTF1, PPP1R8, PIH1D1, GTF3A, FMR1, NAV1, UBE2J1, LMBRD2, RAB5A, WSCD1, PNO1, ALDH1A3, MYO18B, MINDY2, DPCD, TMEM101, DIS3L, TSPAN12, KCNMB4, MAMSTR, SASS6, RPL4, ACVR2A, OTUD3, MAN2A1, BCAR3, ADAM19, ELMO1, RPL35A, DAPK1, USP48, BPNT1, NUP62, ELP6, NUF2, TBCA, B4GALT7, APPL1, CAV2, TNKS2, SASH1, PKDCC, CD9, EWSR1, PIGF, SEC61B, GGA2, PON2, ZFAND3, BRINP1, CDON, COG2, MIPEP, AMZ2, SDE2, FSCN1, MRPL23, NCK2, SSU72, PSMG3, RGMA, PALMD, GOLGA4, ATOH8, RTCA, PVR, ZDHHC6, MTREX, N4BP3, TNNI1, COX5A, THEMIS2, GNPAT, TBC1D2B, XRN1, ITGB1, OXCT1, IARS2, PCBD1, ASS1, GSN, FAM3C, THAP7, VAPB, RAD51C, HUNK, LDLRAP1, SH3GLB1, TRAP1, PPP1R15A, SLC7A7, PXDN, GPAM, MARF1, QKI, KHDRBS1, NOC3L, DLL1, RUVBL2, VIM, PHTF1, GXYLT2, ANAPC7, FGF8, JMJD1C, NELFCD, TBX15, SPSB4, MAT2A, ZNF217, MYO18A, TRIM44, PTGFRN, VGLL3, CRCP, RNF216, UBQLN1, FCRLA, PFN2, COIL, ADCY9, GIT2, CLCN7, NFE2L2, PREX1, ADO, CDH13, PRDM12, APEX2, DPH5, PGS1, HEXB, POLR1A, SKP2, FAM219B, PTPN12, FGFR4, SLC38A2, ANKS6, EIF3B, BMP5, CNOT2, HDAC5, TNFAIP3, TGIF1, SYNDIG1, RNF150, TMEM209, PROX1, ENC1, PDIK1L, RTL8B, TBPL1, RXRG, NOLC1, NPAT, UBL7, FBXW2, RPL37A, SLC25A26, ANGEL2, CNPPD1, EEF2K

Column: pnas.2303859120.sd05.xlsx-P3F_HiChIP_toNFY_genes-Gene
Genes (153): VASH2, TFG, CTNNBL1, CEP55, USPL1, CHEK2, STC2, CEP85, PJA2, TNKS, ECE1, DDOST, EPHA7, BTD, HMGB1, YWHAZ, HNRNPK, FBXO11, ARL3, GZF1, EYA3, MED7, PCCB, CEP41, AURKA, JADE1, FGGY, FTL, ETV5, ACTN4, RHOB, ING3, TRIM45, TLE4, JPT1, LFNG, MAN1C1, SDF2L1, HNRNPA3, SNRNP40, NAV2, PAF1, ZC3H7A, NADK2, NCK1, STARD3NL, LRIG1, GBF1, MFSD2A, SLC25A36, SIX1, SAMD4B, MYCL, ZNF331, SYF2, ACSL3, MSL2, EIF2B2, RHOQ, WEE1, CAP1, FER, ACTR1A, SREBF2, ATF7IP, HINFP, LMCD1, RNGTT, TOP2A, EARS2, YIF1B, SCAMP2, ATP6V1E1, ERG28, ACYP1, GADD45A, CCDC167, CADM2, PARK7, SOCS5, SRRM1, ABL1, ADAM10, RPN2, TTYH3, NUCKS1, IER5, HMGCR, TFAP4, WBP1L, ABAT, UBFD1, JUN, PPP1R3B, MTMR4, AGPAT5, MCCC2, CHSY1, COPG2, PEG3, RPA2, DICER1, COPS4, ATP5PD, PKN2, TTF2, RIMOC1, PRPF38B, PITX3, MCM3, GYS1, ORC3, DMRT2, STAG1, RGMB, ATM, SLC19A2, ERRFI1, PITX2, MYH9, PIMREG, PHRF1, UACA, SFPQ, RBFOX2, PBX1, KLHDC10, B9D1, RNF26, CACUL1, SRSF6, MED13L, SLC7A1, DMRTA2, ATP5F1E, KPNA2, TXN2, TMUB2, CAND1, TPST1, NXT1, ST3GAL5, SP3, STK17B, RRM2, MSI2, GLUL, BUB3, MYO1E, AKT1S1, ZNF263, HYKK, CPA5

Column: pnas.2303859120.sd06.xlsx-Gene_lists-myo-differentiation_screen_hits
Genes (32): ZFP36L1, RUVBL1, HMGA1, NFYC, SIX5, AURKA, SMARCA4, ZMYND8, CDC25B, PLK1, NFYA, SMARCE1, PAX3, ZNF784, AURKB, ID3, MCM3AP, CDK1, PPP6C, HMGB1, NSL1, PCNA, KANSL2, SPTSSA, ZNF217, KDM8, MCRS1, CDC5L, NIPBL, NFYB, GTF3C1, SAP18

Column: pnas.2303859120.sd06.xlsx-Gene_lists-RMS_essential
Genes (497): ATP6AP2, CHAF1A, SFPQ, MASTL, RPL10, COPB1, RRP12, INTS9, WDR75, PRELID1, RPA3, RPL19, ATP6V1B2, RPL11, SNRPE, SUPT6H, PHF5A, NUS1, HSPA5, WDR18, UBC, EXOSC2, HSPE1, TCP1, SRBD1, PRC1, RPP21, NDC80, RPLP0, PRPF38A, AFG2B, NXT1, RMP64, SRSF3, RPA2, COPS6, UBA1, TIMELESS, RPL32, ATP6V0B, TOP2A, RPL8, SNU13, DHX8, NCAPG, SNRPG, GTF2A2, UBE2M, PRIM1, HDAC3, RAD9A, RPP30, RPL37, POP5, POLR1C, VPS25, TPX2, WDR82, ANAPC2, SF1, SF3B4, TRAPPC3, INTS11, CDAN1, VMA22, RPL9, RPS15A, SEPHS2, KIF23, PRPF6, USP5, NFS1, CDK1, PSMB4, URB1, DONSON, TSR2, NIP7, EIF3D, RBM8A, EIF2B3, OGT, MCM5, TRAPPC4, TAF6, WDR5, RCC1, SNAPC2, TUBGCP2, U2AF2, EIF2S1, UBTF, RAD21, LSM8, SUPT5H, SNRPD1, NELFB, NAPA, TRNT1, PRPF8, ALG13, RNPS1, HNRNPH1, CCT3, ALDOA, LTO1, SRSF7, TAF1C, YRDC, TARS1, RPL14, ECD, CDC5L, CCT5, ATP6V1G1, ANKLE2, CIAO3, RRM1, ZNHIT2, RBM22, ZRSR2, UTP15, PSMD7, EEF2, PDCD2, PSMA6, CCT2, ELP6, SBNO1, PSMA2, TTC27, SNRPF, IK, XRCC6, EIF5, RPL12, PSMD6, DUX4, GINS2, CDCA8, SF3B1, XAB2, ALG2, MED11, POLR2I, ELOB, PSMB5, SNRPB, PAX3, PSMG4, CENPW, EIF1AX, YKT6, PAM16, CHAF1B, RPS20, TXN, PSMB3, HSPA9, YARS1, RPS16, UTP20, DBR1, FAU, RFC2, CUL1, BIRC5, CHEK1, POLR2D, PSMA3, SNRPD2, ATP6V0C, MTBP, RPL17, UTP4, SDE2, CHMP6, DPH3, DDX47, DHDDS, HCFC1, TRMT112, CDC23, DKC1, RPL5, SPC24, ATP6V1A, RNPC3, ELL, VCP, PSMB6, DDX55, RPS14, KARS1, TRIAP1, BUB3, DYNLRB1, CDK7, SNRPA1, RPL7, ALG11, SOD2, PPAN, PFDN2, RPAIN, MAD2L2, SF3A3, OSGEP, DDX10, TRAPPC1, WDR43, EIF3A, RAE1, THOC7, LONP1, GPN3, ERH, WBP11, THAP1, PPA1, SAP18, GTF2B, RPP40, ESPL1, SCAP, MED30, DPAGT1, ELP5, CHMP4B, ORC6, NUDT21, ATP6AP1, NPIPB6, RPS17, ANAPC4, NKAP, PPP2R1A, RPS19, RPA1, PSMA7, PSMD4, GUK1, RPL18A, CHD4, TXNL4A, FBL, HAUS7, PMPCB, WDR55, SRSF2, WNK1, HYOU1, COPB2, YARS2, METTL16, UQCRH, LRR1, NOP56, CPSF4, RNGTT, RUVBL1, WDR7, EIF3E, SNRNP70, AIRIM, NOP58, PCBP1, DYNC1H1, ADSL, PELP1, BYSL, XPO1, NUTF2, RSL24D1, KIF11, SF3B5, MCM7, RPS4X, ECT2, SSU72, TIMM10, KPNB1, NUP93, SPOUT1, LYRM4, KRR1, CLTC, CDC123, SNAPC1, TONSL, POLD1, CTCF, SNAPC5, MDN1, PAK1IP1, DHX37, TFRC, SF3B3, NCBP2, CENPK, SPC25, PCNA, ISCU, RPS9, POLR3K, TRRAP, SMC1A, COPS5, MAK16, PRMT1, HAUS1, POLR2B, PRPF31, USP36, VHL, HAUS5, TNPO3, WDR77, EIF3G, DAD1, PLK1, NUF2, RPL27, RPL31, LSM7, RPS11, GPN1, SEC61A1, ZBTB11, TBC1D3B, YJU2, ANAPC11, OIP5, CFAP298, ETF1, EIF4A1, EP400, NEDD1, HNRNPM, SEH1L, PPP1R8, RPL3, SNRNP27, SAP30BP, TUT1, RPLP2, PRPF19, BUB1B, SYS1, RAN, CCNA2, NEDD8, CHMP2A, CENPN, MIS18A, RABGGTB, POLR2L, PDRG1, MNAT1, RPS13, RFC3, ABCB7, GINS1, DDB1, POLR2E, SF3A1, NOC3L, ACTL6A, TBCB, RPL23, SMC3, EMC3, PSMC6, ZMAT2, PSMA5, POLR2K, TINF2, SNW1, SBDS, PRPF38B, POLE, POLR2C, RRM2, SF3B2, INTS3, NUP133, NUP43, SF3A2, EIF1AD, SOD1, PGK1, DTYMK, RPS8, CDC27, GEMIN5, RPL10A, NARS1, FARSB, WEE1, CIAO1, GGPS1, TUBB, RPL15, CRCP, EIF4A3, DDX56, NSF, LETM1, PSMA4, DUT, TOMM22, PMPCA, BRF2, ARL2, POLD3, CDC7, CCT4, DDX49, DDX3X, RPL24, POLR3A, AURKB, UBE2N, EFTUD2, DNAJC17, RPL7A, SRP54, RUVBL2, BUD31, PAXBP1, RPL27A, AURKA, RACK1, SEC13, NAA10, AARS1, CWC22, PUF60, RPL4, MTREX, PSMA1, DDX41, RPS29, HNRNPK, SAE1, SNRNP25, RBBP4, PHB1, TSR1, MMS22L, CDC16, NAA50, UBL5, SRSF11, MCM2, POLE2, MED8, PSMD14, WDR74, SS18L2, CDC45, TARDBP, RPL18, POLR3H, CHERP, DTL, CPSF1, RPS28, LUC7L3, CLNS1A, DCTN5, RABGGTA, GPN2, SNRNP200, RPS27A, RPS25, CARS1, PAFAH1B1, LSM2, RPS3A, EIF3I, RPS6, PPWD1, CDK11A, SMC2, ZPR1, ATP6V1F, EIF2S3, ARMC7, DHX33, CDC20, COPA, EIF3CL, SMU1, RBM25, EIF3B, USP9X

Column: pnas.2303859120.sd06.xlsx-Gene_lists-downregulated_in_sgNFYC
Genes (188): ACSL3, ODF2L, ELMOD1, RNF150, SNX7, NWD2, NMRK1, RILPL2, NKX3-1, ATF3, MYH13, BMAL1, NDRG1, TMEM165, DRGX, TTC23, MNS1, BMP4, NOS1, SH3PXD2A, GOLPH3L, LUZP2, SFRP1, TRIB3, ROBO4, OTOG, EXOSC1, MSRB1, NELL1, ALDH1A3, MMAB, RUNX2, SH3BGRL3, MSTO1, WBP1, GATA2, HLA-E, DELE1, VAV3, TMPO, KDM4A, GAS1, GLUL, IVD, STX11, STK17B, MBOAT1, RNF157, MAP1B, ACOT9, PDIA4, DMRTA2, SUOX, HINT2, WDR6, PRNP, GM2A, EPHB1, DUSP19, JUN, PLXNC1, BRIP1, PHF19, HHEX, KITLG, GP6, PPIP5K1, SEZ6, CEP41, LOX, SEL1L3, FAM111B, CCDC154, SERTM1, ANXA1, ERVW-1, NCK1, MPDZ, ADI1, BCHE, CAV2, FOXF1, MAMLD1, IMPG2, KLF5, CREB3L4, CDH13, GRIN2A, GADD45A, OSTF1, EFNB2, ENTPD7, SCN4A, HMGA2, DKK1, GOT1, FAM161B, HYKK, SYTL2, VWA5A, ZNF75D, FERMT3, SEC22C, PCLAF, FN1, SFRP4, AGBL5, TMTC1, FCRLA, HMGCS1, ATRX, LGALS3BP, HLA-A, PTPRQ, FADS1, RPS6KA1, RELN, FTL, LTBP1, HMOX1, GREM1, UACA, MORN4, LYPD6, KIF1A, SV2A, QRSL1, DOLPP1, HYLS1, B2M, CDH2, ETS1, FOXC2, GTF2IRD1, PRAC2, FAM81A, LRRC10B, SORT1, SLC46A3, TMEM53, NANS, NRN1, POGLUT2, LRRN3, PIPOX, DAPK1, ADCYAP1, PAX3, AKR1C3, MYO5C, SYTL5, SULF1, NUDT15, HMGCR, CYP2U1, TNFAIP3, ZNF687, PIEZO2, SP140L, LIMD2, NFKBIZ, HS3ST3B1, PRDM12, SPTSSA, ERRFI1, GCLM, STARD4, TLR4, BMP5, PTPRT, SLC37A2, OTUD1, CDCA8, ASB5, DBX1, REEP3, TOR3A, ARID5B, CRMP1, TRMT9B, CCNB1, MRPL41, ARFGEF3, ATP6AP1, CCDC66, TBC1D22B, TSPAN8, CSMD3
